Source: Rummagene, which extracts columns of genes from supplementary tables. Genes are given as human symbols even where the study used another organism, and not in the table's order.

Genes (9): AMACR, AR, ERBB2, FOXA1, GATA3, NKX3-1, PIP, SOX9, TRPS1
Column: 41598_2025_Article_87403.nxml-Table_3-Antibody

Paper: PMC11754918
